Source: Rummagene, which extracts columns of genes from supplementary tables. Genes are given as human symbols even where the study used another organism, and not in the table's order.

Genes (6): KAT2B, DCAF1, SIRT1, SAMHD1, EP300, TRIM32
Column: v1.xml-Table_1-Target

Paper: PMC4699444
